Paper: PMC12354405
Source: Rummagene, which extracts columns of genes from supplementary tables. Genes are given as human symbols even where the study used another organism, and not in the table's order.

Column: DataSheet2.csv--gene
Genes (993): ABCA12, ABCA5, ABCC3, ABCC8, ABRACL, ACAA2, ACADS, ACOT11, ACSS3, ACTN1, ACVR2B, ADA2, ADAM19, ADAM29, ADAMDEC1, ADAMTS14, ADAMTS18, ADAMTS19, ADAMTS20, ADGRB3, ADGRE5, ADGRG5, ADGRV1, ADIG, AEBP1, AFP, AKAP6, AKR1C3, ALDH1A3, ALDH3A1, ALDOC, ALOX5AP, AMER3, AMIGO2, ANG, ANGPT2, ANGPTL2, ANGPTL6, ANKK1, ANKRD53, ANXA1, ANXA2, ANXA5, AOX1, AP1S3, APOBEC3C, APOBEC3F, APOBEC3G, APOL4, AQP1, AQP7, ARAP3, ARHGAP18, ARHGAP25, ARHGAP44, ARHGDIG, ARL4C, ARL9, ARPP21, ARSD, ARSL, ASB5, ASF1B, ASIC1, ASIC4, ASPM, ASXL3, ATOH8, ATP2A3, ATP2B3, AURKB, AZU1, B3GNT7, BACE2, BCAT1, BCL2L12, BCL7A, BDKRB2, BEST3, BEST4, BGN, BIRC5, BLM, BMP2, BRIP1, BST2, BTN2A2, BUB1, C10orf105, C11orf21, C16orf89, C1QTNF1, C1R, C1RL, C1S, C1orf54, C1orf87, C2orf66, CA13, CABP4, CACNG2, CACNG5, CALCRL, CALN1, CAMSAP3, CAPG, CAPN5, CARMIL3, CASP4, CASP8, CASQ1, CAV2, CAVIN1, CBLN2, CCDC122, CCDC125, CCDC152, CCDC8, CCDC85A, CCDC89, CCN4, CCNA2, CCNB1, CCNB2, CCSER1, CD101, CD109, CD180, CD2, CD248, CD300LF, CD302, CD3D, CD58, CD6, CD63, CD69, CD8B2, CD93, CDC20, CDC42BPG, CDC6, CDCA2, CDCA7L, CDCA8, CDH18, CDHR1, CDHR5, CDK5R1, CDKN2C, CDNF, CEACAM1, CELF3, CELF5, CELSR1, CELSR3, CENPA, CENPE, CENPF, CENPK, CENPU, CEP112, CEP55, CERS1, CFAP144, CFAP45, CFH, CFI, CFTR, CHAD, CHAF1B, CHGA, CHGB, CHI3L1, CHI3L2, CHRM4, CHRNA1, CHRNA9, CHST6, CIBAR2, CIMIP5, CKAP2L, CKMT1A, CKMT1B, CLCF1, CLEC18B, CLEC5A, CLGN, CLIC1, CLSPN, CMKLR2, CMYA5, CNNM1, CNTN4, CNTN6, CNTNAP2, COL1A2, COL26A1, COL4A1, COL4A2, COL5A1, COL5A2, COL6A2, COL8A1, COL9A3, COLEC11, CP, CPA4, CRTAC1, CRYGA, CSDC2, CSMD3, CTF1, CTNNA3, CXCL10, CYP17A1, CYP27A1, CYP2A6, CYP2D6, CYP4F11, CYTL1, DACH2, DBNDD1, DCTD, DCX, DDR2, DENND2D, DEPDC1, DGKB, DGKK, DHH, DISP3, DLGAP1, DLGAP5, DLL3, DMC1, DNAH11, DNAH9, DNAJC12, DNAJC22, DNM3, DPEP1, DPP4, DPY19L1, DRAXIN, DRC12, DRC5, DSCAML1, DUSP10, DUSP26, DUSP6, DYNLT3, DYRK3, E2F7, E2F8, ECE1, ECHDC2, ECM2, EEPD1, EFCAB10, EFCAB12, EFEMP2, EFHC2, EFS, ELFN2, ELK3, EMILIN1, EMILIN2, EMILIN3, EMP3, EN1, ENPP1, EOLA1, EPCIP, EPHA2, EPHB1, EPOP, ERCC6L, ESPL1, ESPNL, ESX1, ETV4, ETV7, EVA1C, EVC2, EXO1, F2RL2, F3, FAH, FAM110B, FAM110C, FAM111A, FAM111B, FAM114A1, FAM133A, FAM13C, FAM151A, FAM181A, FAM20C, FAM221A, FAM222A, FAP, FBLL1, FBLN5, FBLN7, FBXO17, FBXO39, FERMT1, FGL2, FHDC1, FHL3, FIMP1, FKBP10, FKBP9, FLNA, FLNC, FLRT1, FNDC3B, FNDC7, FOSL1, FOXD3, FOXM1, FOXR1, FREM2, FREM3, FRMPD1, FRRS1, FRRS1L, FRY, FSD1, FSTL1, FSTL5, FUCA2, FUT9, FXYD2, FXYD6, FZD1, FZD2, FZD6, G6PC2, GABBR1, GABRA3, GABRG2, GALM, GALNT13, GALNT3, GALNT5, GARIN1B, GAS2L3, GATA3, GATA4, GATA5, GBP1, GBP5, GDAP1L1, GDF10, GDF15, GDF5, GDNF, GFRA1, GGACT, GIMAP2, GJC1, GLIS1, GLMP, GLP1R, GLRA1, GLUD1, GNAL, GNG12, GNG5, GNLY, GOLGA6L2, GOLGA8B, GPNMB, GPR141, GPR156, GPR157, GPR21, GPR3, GPR45, GPR55, GPR61, GPR82, GPRC5A, GPX8, GRB14, GRIA2, GRIA4, GRID1, GRID2, GRIK2, GRIN1, GRIN3A, GSAP, GSC2, GSDMD, GSX2, GTSE1, GZMA, H2AC11, H2AJ, H2BC11, H2BC12, H2BC26, H2BC9, H3C6, HAND2, HDAC4, HDHD3, HECW1, HERC5, HFE, HIP1R, HJURP, HK2, HMGA2, HMGCS2, HOPX, HORMAD2, HOXA1, HOXA10, HOXA2, HOXA3, HOXA5, HOXA7, HOXA9, HOXB7, HOXC10, HOXC4, HOXC6, HOXC8, HOXD10, HOXD13, HOXD3, HOXD9, HPD, HPSE2, HS3ST3B1, HSF2BP, HSPB1, HSPB6, HSPG2, HTR1A, HTR2A, HTR2C, HTRA3, HVCN1, IFI30, IFI44, IFITM10, IFITM3, IFT56, IGF2BP2, IGF2BP3, IGFBP2, IGFBP3, IGFBP5, IGFN1, IL13RA2, IL1RAPL1, IL9, INA, INHBC, INSM2, INSYN2B, IQGAP1, IQGAP2, IQGAP3, IQSEC3, IRF1, IRX5, ISG20, ISL2, ITGA2, ITGA3, ITGA5, ITGA7, ITGB4, ITK, ITPRIPL1, JADE3, JPH4, KCNH1, KCNIP2, KCNIP3, KCNJ11, KCNK3, KCNK5, KCNN4, KCNQ2, KCTD4, KDELR3, KHDRBS2, KIF14, KIF18A, KIF20A, KIF21B, KIF23, KIF2C, KIF4A, KIF9, KLHDC7A, KLHL4, KLRC2, KLRC3, KRT75, LAMA2, LAMB4, LAMC1, LASP1NB, LATS2, LCK, LCTL, LDAF1, LDHA, LGALS1, LGALS3, LGR6, LHFPL3, LHFPL4, LINGO1, LMO2, LMX1A, LORICRIN, LOXL4, LPIN3, LRATD2, LRFN5, LRIG1, LRIT2, LRRC75A, LRRC9, LRRTM3, LRRTM4, LSP1, LUZP2, LXN, LYVE1, MACROH2A2, MAOB, MAP1LC3C, MAP3K20, MAP3K6, MAP3K7CL, MAPT, MARCHF11, MARCHF4, MARVELD1, MARVELD3, MB21D2, MBNL3, MBOAT1, MC4R, MCAM, MCUB, MDGA2, MEDAG, MEGF11, MEIS1, MELK, MEST, MFAP2, MFAP4, MGAT4C, MGP, MICA, MICALL2, MINDY4, MKRN3, MKX, MME, MMEL1, MMP11, MMP14, MMP24, MN1, MPV17L, MR1, MRGPRE, MSN, MST1, MT1E, MTARC2, MTCL3, MTHFD2, MTMR11, MTMR7, MYBL2, MYBPH, MYCBPAP, MYCL, MYD88, MYH7, MYL12A, MYO16, MYOD1, MYZAP, NALF1, NAP1L2, NAP1L3, NAT2, NCAPG, NDC80, NDST3, NDST4, NECTIN1, NEGR1, NEIL3, NEK2, NET1, NEXN, NGFR, NIBAN1, NIPAL2, NKG7, NKX2-5, NKX3-2, NMI, NMNAT2, NMNAT3, NMRAL1, NNMT, NOG, NOX4, NPNT, NR2F2, NRSN1, NSG2, NSUN7, NTN4, NTNG2, NUAK2, NYAP2, OCIAD2, OLFML2A, OPHN1, OPTC, OR51E1, OSMR, OSR2, OTOGL, OTOS, OTP, OTX1, P2RX1, P2RY2, P2RY6, PABPC1L, PABPC4L, PAK3, PAMR1, PARP12, PAX3, PBK, PCBP3, PCDH15, PCLAF, PCOLCE, PDE2A, PDE6A, PDE6C, PDGFA, PDIA4, PDLIM3, PDLIM4, PDPN, PEAK3, PGAP4, PHETA2, PHEX, PHF11, PHF21B, PHLDA2, PHYHIPL, PID1, PIK3C2G, PIMREG, PINLYP, PIPOX, PITX2, PIWIL4, PKD1L1, PKIB, PLAC8, PLAT, PLAU, PLAUR, PLBD1, PLEKHA4, PLP2, PLPPR1, PLPPR3, PLSCR1, PMEL, PODN, PODNL1, POGLUT3, POLR2F, PON1, POSTN, PPCS, PPIC, PPP1R1C, PRELID2, PRF1, PRICKLE3, PRKG2, PRLHR, PRPS2, PRR33, PRR36, PRRX2, PRSS33, PRSS35, PRTG, PSD, PSD4, PSMB9, PSORS1C1, PSRC1, PSTPIP1, PTGER3, PTGFRN, PTGR1, PTPN14, PTPN22, PTPRN, PTPRT, PTTG1, PYGL, RAB27A, RAB32, RAB34, RAB3C, RAB42, RAP2A, RARRES2, RASEF, RASL10A, RBP1, RBP3, RBPMS, RCOR2, RCVRN, RD3, RDH10, RDH5, RDM1, REPS2, RGR, RGS11, RGS16, RGS22, RHBDF1, RHOD, RHOJ, RICTOR, RINL, RIPPLY2, RND2, RNF135, RNF150, ROR1, ROR2, RPRM, RRM2, RSPO3, RTN1, RTP5, RUBCNL, RUNX1T1, RYR3, S100A13, S100A4, S100B, S1PR3, SAA1, SAA2, SACK1D, SAMD11, SAMD9L, SARDH, SATB1, SCART1, SCN3A, SCN3B, SCNN1B, SCRT1, SCT, SDC1, SEC24D, SEC31B, SEC61G, SECTM1, SEL1L3, SEMA3E, SEMA4G, SEMA6B, SEPTIN14, SERPINA1, SERPINA5, SERPINE1, SERPINF1, SERPING1, SERPINH1, SEZ6L, SFN, SFRP2, SGMS2, SGSM1, SH2D1A, SH2D2A, SH3BGR, SHANK2, SHCBP1, SHD, SHISAL1, SHISAL2A, SHOX2, SIMC1, SIT1, SKA1, SKIDA1, SLC12A7, SLC16A4, SLC1A6, SLC1A7, SLC22A6, SLC25A24, SLC25A43, SLC25A45, SLC25A48, SLC27A3, SLC2A10, SLC2A4RG, SLC34A2, SLC44A3, SLC47A2, SLC52A1, SLC7A14, SLC8A2, SLC8A3, SLC9A2, SLC9C2, SLITRK5, SMC4, SMCP, SMIM10, SMIM45, SMOC1, SMPD3, SOCS2, SOD2, SOD3, SOX1, SOX6, SP5, SPA17, SPAG17, SPAG4, SPATA17, SPATA6, SPATS2L, SPC24, SPHKAP, SPINK5, SPINK8, SPPL2C, SPRY1, SPRY4, SPTBN5, SQOR, SSC5D, SSTR1, SSTR2, SSTR5, ST8SIA2, STAC, STAR, STAT5A, STBD1, STEAP3, STRA6, STX1B, SUSD2, SVOP, SVOPL, SWAP70, SYCP2L, TACC3, TACR1, TAFA2, TAFA3, TAS1R1, TBC1D1, TCF23, TCF7, TCIM, TEAD2, TEAD3, TENT5B, TEX22, TEX26, TGIF1, TGM5, THBS4, THSD4, TIFA, TIMP1, TK1, TLCD3B, TLL1, TMBIM1, TMCO4, TMEM100, TMEM154, TMEM220, TMEM221, TMEM255B, TMEM26, TMEM67, TMEM71, TMSB10, TMSB4X, TMT1B, TNFAIP6, TNFAIP8, TNFRSF11B, TNFRSF12A, TNFRSF14, TNFRSF19, TNFRSF1A, TNK2, TNNI2, TNR, TOP2A, TOX, TOX3, TPRG1, TRAF5, TRIM5, TRIM59, TRIM6, TRIM67, TRIP4, TRIP6, TROAP, TRPM8, TSHR, TTC36, TTC39A, TTK, TUB, TUBB6, TULP2, TWIST1, TXLNB, TYMS, UBE2C, ULBP3, UNC79, UPK2, UPP1, USH1C, USP49, VAMP5, VASN, VAV3, VEPH1, VPREB3, VSTM1, VSTM2A, VWC2L, WDR62, WEE1, XKR7, XKR8, ZAP70, ZDHHC1, ZDHHC11B, ZDHHC12, ZDHHC22, ZIC2, ZIC5, ZMYND12, ZNF217, ZNF385C, ZNF534, ZNF600, ZNF648, ZNF804A, ZNF888

Column: Table1.xlsx-Sheet1-gene
Genes (77): ABCB7, ACAA2, ACADM, ACADSB, ACADVL, ACAT1, ACO2, AFG3L2, ALAS1, ALDH6A1, ATP6AP1, ATP6V0B, ATP6V1D, ATP6V1E1, ATP6V1F, ATP6V1H, BAX, BDH2, CASP7, COX15, COX17, COX7A2, CS, CYCS, DLAT, ECHS1, FDX1, FH, FXN, GLUD1, GOT2, GPI, HADHA, HADHB, HCCS, HSD17B10, IDH1, IDH3G, IMMT, ISCA1, LDHA, LRPPRC, MAOB, MDH2, MRPL11, MRPL34, MRPS12, MRPS15, MTRR, NDUFB2, NDUFC2, NDUFS2, NDUFS4, OAT, OGDH, OXA1L, PDHB, PDHX, PDK4, PHB2, PHYH, POLR2F, POR, PRDX3, RETSAT, SLC25A12, SLC25A20, SUCLG1, SUPV3L1, SURF1, TCIRG1, TIMM9, TOMM22, UQCRB, UQCRC2, VDAC2, VDAC3
